Paper: PMC8167238
Gene lists read by software from the paper's tables and supplementary files (Rummagene). Names were converted to human gene symbols, whatever the organism studied; row order is not kept.

Column: main.nxml--Components
Caption: principal component analyses, the eigenvalues, variances and cumulative variances among the components were estimated (**Table 9**)  Eigenvalues of the covariance matrixPC1PC2PC3PC4PC5PC6PC7PC8PC9
Genes (3): PCSK9 PCSK5 PCSK7
